Paper: PMC12666465
Source: Rummagene, which extracts columns of genes from supplementary tables. Genes are given as human symbols even where the study used another organism, and not in the table's order.

Column: CAS-116-3239.nxml-TABLE_1-Gene_name
Genes (22): PABPC1 PFN1 MTDH GSTP1 VIM BTF3 CCT6A CALR MYDGF PSMA7 GSN PLS3 PPIA EZR RAB11FIP1 EIF5A EEF2 VMP1 RRBP1 LRP1 ACTN4 NDRG1
